Source: Rummagene, which extracts columns of genes from supplementary tables. Genes are given as human symbols even where the study used another organism, and not in the table's order.

Genes (5): FYCO1, ANKRD13A, RHOB, VAMP8, LAMTOR1
Column: msphere.00511-23.nxml--Protein
Caption: msphere.00511-23-s0005.docxSupplemental figure legends, Table S1, and Video S1 legend  Click here for additional data file

Paper: PMC10732073
